Paper: PMC5474192
Source: Rummagene, which extracts columns of genes from supplementary tables. Genes are given as human symbols even where the study used another organism, and not in the table's order.

Column: v1.xml-Table_2-Unnamed_0
Genes (11): ARNT2 CCM2L COXFA4L2 CST2 CXCR2 DACT1 EXO1 LAMA3 LOXL4 SBSN TSLP
